Paper: PMC8270686 (part 2 of 6)
Source: Rummagene, which extracts columns of genes from supplementary tables. Genes are given as human symbols even where the study used another organism, and not in the table's order.

Column: Table_10.XLSX-1b_gen-genes_co-downregulated_in_the_adult_AT_and_embryonic_thyroid_ET
Caption: in adult and embryonic thyroids while the number of oppositely regulated genes was low (**Supplementary Table 10**)  Click here for additional data file
Genes (528): PSMB7, PCDHGB6, NEFM, VSTM2L, PCDHGC4, AGT, LARP4B, AP1M1, SPTAN1, PNPLA3, SMOX, PODXL2, KLC4, ZNF609, TPP1, NUMA1, LRRFIP2, TUBB2B, MYO18A, FADS1, BAMBI, REC8, CNTNAP2, RBP4, ROR1, SV2C, RGMA, TGFB1, CUX1, NPR2, CCDC124, ACAP1, SYT11, TUBB2A, PCDHGB2, DDX39B, BHLHE40, CA2, VPS37A, CTNNA2, PSME3, DDA1, BANF1, TOX3, VAC14, C2orf72, H2AC18, UBAP2L, SH3BGRL3, TMEM131L, PPT2, CHL1, AMPH, SLC6A1, GRIK5, YIPF2, SLC7A8, PRKAR1B, APLP1, WIF1, GRAMD1A, PCDHGB4, CALM1, PRR14, TP53, IGFBP4, GPC6, HOXA5, MT-ND2, WIZ, PCDHGA9, RAPGEF2, LARP1, PSMF1, SCAF1, ENTPD5, YIF1B, LSS, EVI5L, GTPBP2, NOTCH3, RBM14, TMTC1, H2AX, UBA1, BAG6, SC5D, CFL1, CDK16, CRYM, LRRTM2, GREM2, EPN1, GATA4, MNX1, TNRC6B, TRIM28, VAMP2, MARCKS, GNA13, ZYX, SLC16A7, PCYT1B, JARID2, TMEM259, DNAJB5, NCALD, PEG10, FGFR2, ECM1, ARHGEF7, TMEM121B, ITGA5, UNC13A, FRMD4A, CARM1, TCF7L2, NSG1, PFKFB3, NTN1, BBC3, COCH, SMARCB1, TCF15, PNPLA2, SMURF1, UCP2, KMT2D, AUTS2, EPG5, GABRP, MACF1, MAPK8IP3, FXYD2, CLASP1, PHACTR3, RPS27, FASN, SEMA6A, RUSC1, RNF123, HSPD1, HIF3A, UBTF, TMEM214, RAB11FIP3, SLC4A5, TSC2, COL1A1, ARSL, RBM33, EPHA7, ATP1A3, RALYL, ACACB, ADD1, MKI67, RPRM, FYN, CASTOR2, PCDHGC3, PTPN5, KCNH2, ACTC1, PITX1, NNAT, MDGA1, TMEM97, TRIM29, TLCD3B, CLIP3, MEIS1, CALCOCO1, GDI1, UBE3B, BRSK1, METTL9, ADD2, ACSL4, EMX2, ARL4C, GALNT2, SEZ6, WTAP, KCTD13, DMTN, DCTN1, CEP68, KDM2A, CELF2, RAB3A, HMGA1, TF, CDH4, MBNL2, FLNA, ALDOB, SLC38A3, PCDHGA2, HOXA7, AP2A1, AAAS, TMEM163, PCDHGA7, ARHGEF1, ARHGDIA, MAPT, PCDHGB5, PKM, ILDR2, LRP1, HSD17B2, SREBF2, EMP3, LSAMP, KLHL29, ASTN1, PCDHGA12, FOXO3, COPE, H2BC11, PRKCSH, LGR5, FOLR1, ADAMTS10, DMRT2, HPSE2, HMGCS2, DCAF15, PIGG, MAPRE3, HOXA10, RIPOR2, ACTL6B, FXYD6-FXYD2, SLC26A6, LY6E, SERPINA1, GAP43, CENPT, PAX6, SLC1A6, TERF2, MRPS15, TM4SF5, GSTM2, ANK1, DST, PCBP4, TTYH1, COL5A1, NPIPA5, GRIA3, FGFR3, RBFOX1, PCGF3, BRD3, YWHAE, APOE, BEST1, FGF9, EPHX1, SATB1, SEZ6L2, SIN3B, HES6, KCNS1, ARID1A, CBFA2T2, COL6A1, MRPL38, HIP1R, PCDHGB1, NPIPB4, MID1IP1, MAZ, ADGRL3, SPSB1, ERI3, PCDHGA8, TFG, CNOT3, SLC25A37, CNTN2, CAMK2G, ARF3, CPT1C, ZNF275, PELI1, CNTROB, APPL2, DLX2, BMPR1B, KIF5A, ADM, BCL11A, RANBP3, TRAPPC1, NKD1, KLHDC3, ISYNA1, ANAPC2, LMF1, GNG3, ETV6, SP5, ENC1, NPTX2, SHMT2, PCDHGB3, PLK1, PTPRO, SLC20A1, SHB, PDE4DIP, GSTA2, TRIP10, PTPN14, CYB5R3, APCDD1, AGO2, XKR4, SLC7A5, EDN1, INO80B, FOXO3B, LDLR, CAMSAP1, GRK2, CYP4F12, DMXL2, JAM3, CHST11, PLPPR1, PCDHGA6, LIPE, ANKRD13B, CNOT1, CLIP2, KDM6B, IL1A, GRB10, USP9X, DDX11, FAM222B, ALDOC, INS-IGF2, ARHGEF2, BTBD2, IRX5, GPI, RCE1, MAP4K4, PCDHGA4, PCMTD2, PDLIM7, SRGAP3, PLPPR2, GTF3A, CTNND1, FN1, SCD, PMF1, SLC1A5, CDX2, ZER1, MICAL1, TAFA5, CAMK2N1, CLMP, EPHB3, MDM4, HOXA9, CD4, NREP, SMYD5, DPF3, PEA15, CELF5, EFNA3, CLDN11, ARRB2, SLC4A7, OGA, ELAVL4, REEP1, SLC4A2, MAOB, ELMO2, COPA, SORBS3, PPP2R1A, BCL2L1, RAP1GDS1, PDK3, MLF2, RASL10B, IRX1, PRELP, KIF21B, SH3GLB2, NPIPB3, DMWD, SPINK1, SET, SLC1A2, EGFL8, RGMB, NSG2, NT5DC2, ACTR1A, PHYHIPL, AP2M1, PCDHGA5, GPSM3, PCGF1, PCIF1, STMN2, ELN, AK4, SETD5, PPP1R11, RSKR, RAMP2, NPIPB5, MVD, PPP1R1A, LRRC4B, SLC29A1, HNRNPUL1, CSGALNACT2, CIZ1, CRMP1, FIZ1, RTL8C, KCNC3, ATCAY, PPP1CB, ATXN2L, ZIC1, DPYSL4, PLEC, ATAT1, DLGAP4, BAZ2A, JUND, PCDHGA11, GRIA1, INSIG1, EPS15L1, C2, DHCR7, SNAPC2, WSB1, PPP1R12B, WDR1, MTCL2, PDE4A, STRN4, COL6A2, SAMD4B, NAPA, FKBP8, RBM6, GSTM1, WNK2, FGFR1, PAQR9, PALM, CS, DHCR24, GIGYF1, MEX3A, DACH1, BBLN, KIF1B, CDC42, CMIP, OAF, KDM5D, SPTBN2, COXFA4L2, NHSL1, QKI, PTPRZ1, ADH6, CR1L, PIP4K2A, B3GAT2, MLXIPL, STAT5B, BLOC1S1, ANGPTL2, CLASP2, FGF14, WWP2, PRAF2, ABCA5, PCDHGB7, HOXB2, HIPK1, NAMPT, FAT3, NECTIN2, NUCB1, PNPLA6, PDZD4, NEFL, LAD1, CADPS, PKD1, SSTR2, ACSS2, VCAN, IGF2, KHDC4, HMGCS1, FOXA3, EXOC4, PCGF2, UBR4, MEF2D, CIMAP1B, GPSM2, SNX27, TMEM132C, SRGAP2, BIRC5

Column: Table_10.XLSX-1c_gen-genes_specifically_upregulated_in_adult_thyroid_AT
Caption: in adult and embryonic thyroids while the number of oppositely regulated genes was low (**Supplementary Table 10**)  Click here for additional data file
Genes (516): SEMA6D, GOLGA4, CADM1, ARID2, GPX8, PTTG1, PREPL, ZNF280D, PAPSS2, IGDCC4, SCUBE3, TMEM165, TSHZ3, SUCNR1, EBF2, TRPM7, TRMT10C, TRDMT1, P2RY14, CRNKL1, WDR19, SPMIP8, DMRT3, IP6K3, ZNF610, TENT5A, PDE10A, PGAP1, OCA2, ANP32E, ZMAT4, LIPI, RICTOR, ZNF292, ZNF462, TPBG, USP33, ZNF136, IGFBPL1, ZNF627, MT1HL1, GCC2, DDX43, NQO1, C18orf32, CEP63, EML4, TIPARP, NUCKS1, CLIC2, HSD17B4, HEATR5B, DLG1, ADD3, KIDINS220, CD69, ZNF432, CFAP68, RIT1, IFI44, RBBP6, ARL4D, MRE11, TMED5, DDR2, LRP8, INPP5J, CXXC4, RPGRIP1L, PAK1, ARHGAP42, RBM12, ALG11, ID3, ROCK1, ANXA9, GABBR2, DYNC2H1, SPEN, MSH3, LPAR1, ZC3H13, EBF3, PRAG1, MT1G, SFRP4, DNM1L, MON2, ANKMY2, TENT2, ZNF615, WDR75, CASP12, CNTRL, DYNC1I2, PRDM2, THOC1, TCEANC, BBOF1, NIFK, OPA1, ZNF711, GJA1, TWF1, CHD1, AOX1, ASXL3, IFTAP, FAM186A, ZNF24, FMOD, AAK1, TMEM178B, GNAI1, PDS5B, MNAT1, PUM2, RNF128, SRSF11, GXYLT2, DLG5, LIN7A, ARK2C, ZNF84, ZC3H15, AFG2A, DAB1, RGPD8, TARS1, BCCIP, NALF2, LMBRD2, DOCK5, JMJD1C, HKDC1, ZNF185, ZNF285, RPGR, SELENBP1, NUPR1, JAG1, TRA2A, SCN4B, CDH16, WWC2, BEX3, MT1H, ZNF729, RADX, FAP, SP3, CLIC6, FRS2, HLA-DQA1, FBXL2, SF3B1, BACH1, ZBTB20, SPG11, GLT8D2, TRPS1, ITGBL1, ORC4, STX11, SLC7A2, SMC4, DDX25, LMO3, GPC3, FRAS1, KCNT2, C1QTNF7, GPRASP1, WBP11, AKAP9, ATP6V0E1, ANOS1, GABRB3, MICU3, TFB2M, KLHL28, ZFP82, FLRT2, SMYD3, CRABP1, TATDN1, CPSF6, WASF3, NRG1, HTR2B, HLF, ABCA1, EPHA3, CDC42BPA, FBLN2, APOLD1, INTU, DOCK1, CBLB, OBI1, CNTN3, LINGO2, TRIQK, COL9A3, LRRC49, MT2A, DHX30, CYS1, ZNF585A, PPP1R9A, ITGB3BP, MXRA5, ZNF248, ANKHD1, U2SURP, CYYR1, OMD, ABCA6, EIF3F, RGPD4, ZNF493, HNRNPU, RGPD6, RPL17-C18orf32, ZEB1, TENM3, DOCK3, PLCE1, NFIA, MMP28, RASA1, JUN, GULP1, PTBP2, LAMA1, ZNF644, SLC35E2B, EIF3E, MTNAP1, CREB3L2, CEP350, PDE11A, ARG2, ERMAP, BTAF1, UTP14C, ZDHHC17, ORC3, EIF2A, GPBP1, RUNX1T1, PCNX4, CALD1, ANTXR1, ATOH8, OSBPL9, FAM81B, GALNT10, COPB2, C8orf88, PAK3, ADGRV1, AJUBA, SDCCAG8, HAUS1, CUX2, DDX59, STAG1, CHRDL1, CORO6, EFCAB13, NUP160, RAG2, PBX3, MAML2, ST6GALNAC2, WDR89, BTBD7, DNAJC13, CD96, TIGD1, DYNLT2, BOC, ESR1, FOS, MARCHF7, MAP3K13, TVP23C, TSPAN5, NOC3L, FOSB, IFIT5, DDX1, SGCE, ZNF791, FMO2, ATXN7, RGPD3, MIOX, RERGL, MGA, RBMS3, THSD7B, TCEAL2, RAP1GAP, FZD3, NAP1L5, CETN2, HECTD4, ALCAM, IQCH, TMEM139, DDX50, MT1F, SCN3A, SLC39A6, SCAND3, VRK2, DNTTIP2, CLEC2B, CXCL9, HNRNPH1, TP53BP2, FOXP2, ZFHX3, CNN3, DPT, SPAG9, NSA2, ZBED5, ARMCX5-GPRASP2, STOX2, APH1B, SMAD6, CTTNBP2, MATR3, CYP24A1, OSBPL11, VMP1, TMEM47, ZNF638, MSANTD3-TMEFF1, NF1, ABCA8, CD36, SLC14A1, MAP2, NEBL, ZNF300, ADGRG1, PCMTD1, NUAK2, CST6, RAB2A, TRIM2, ZNF195, DOCK11, LGR4, CDC5L, CAV2, PIK3R4, BMP2, ATP11C, SMOC2, GPRASP2, ARHGAP28, ARMCX4, CLK1, ABI2, RAB30, ZMYM2, RAB3GAP2, TRMT11, PKIA, ATP7A, CRYBG3, FRYL, LIMCH1, USP25, PRRX1, ZNF287, LRCH2, ANKRD50, TBK1, TBCK, HBP1, RPF2, SAT1, ZNF43, BCL2L11, DGKI, MIA3, ZFPM2, MSANTD2, OGN, CFAP96, SLIT2, ADIRF, MAP3K7, N4BP2L2, ICE1, MSH6, STK33, KMT2A, BAZ1A, DAAM1, SLC39A10, ZNF540, NAE1, KLRG2, AKT3, GRIP1, ZNF449, GCFC2, BEX5, RARB, ZNF451, IFIT1, TUG1, NME7, CCNG1, CRIM1, GPR183, LTV1, NOP58, ZNF518B, PGGT1B, HLTF, TCF4, SERTM1, WDR86, YES1, PCLO, SELENOP, STMN3, NCAM1, ZBED8, MT1X, S100A13, TOMM20, PHF20L1, LIX1, EPHA5, NUP107, MAPK8, ENOX2, MPPED2, WDR17, PSIP1, HGF, BCAS2, ART4, EBF1, EYA2, IGSF6, SLC25A15, SLC25A29, EXOC1, BLTP1, NUDT3, CCDC85A, ITPR2, SYT14, CEP120, CCDC80, PNMA8A, WDR43, ANAPC7, VRK1, PHF6, LATS2, BHMT2, ABCA9, BBOX1, MIER3, TASOR2, KNSTRN, ISG20, CISH, NEB, SPART, ANKHD1-EIF4EBP3, RANBP6, ARL3, RPL17, ANKRD6, MT1E, ZC2HC1A, FAT4, EDNRB, MTREX, EGR1, FILIP1L, ZNF277, TMEFF1, UQCC5, LRP6, THSD7A, BHLHE41, PDIA5, SLC16A9, ITGB3, THAP12, CHD6, HSD17B6, ID1, DMTF1, LOX, QSER1, NPM1, ZNF146, NAP1L3, SMARCA1, CA4, NPY1R, SERPINB6

Column: Table_10.XLSX-1d_gen-genes_specifically_downregulated_in_adult_thyroid_AT
Caption: in adult and embryonic thyroids while the number of oppositely regulated genes was low (**Supplementary Table 10**)  Click here for additional data file
Genes (503): REPS2, CDA, PLAUR, GMPR, MAP4, ANKRD23, UGT1A9, EZH2, TMEM35A, HNRNPC, APOBEC2, LMNB1, B4GALT5, MARK3, DHRS9, FCMR, CCDC69, MBP, MYO1F, KLHDC8A, PLEKHM2, C5AR1, LRRFIP1, STYK1, PIP5K1A, MCOLN1, GDA, YPEL3, SCHIP1, LRRC10B, DCXR, CALM2, KCTD20, AKIRIN2, GALNT15, BAP1, HPCAL1, LYNX1, KCNMB1, ZNF592, NFS1, GPS2, G0S2, DGKZ, DLGAP5, PAQR8, ADA2, ART3, IDH2, AZGP1, NDRG2, CLDN15, PRKAR2B, DNA2, UBE3C, SPAG4, GAREM1, PCBD1, CAPZB, UHRF1, COQ8A, IL32, GNAL, KCNJ4, ADAMTSL4, CALM3, CXCL17, CHP2, DENND4B, CHRNA3, PDXDC1, FAM168B, C1QA, MELK, LRRC37A, UGT1A4, GAB2, PPP1R1B, NFATC2IP, C1QB, GLRX, SOX13, S100A12, DAAM2, CYP1A1, FAM107B, TOX4, BCL2L13, DGKQ, IGSF11, CA10, MORN5, H3C7, EEF2K, GPX2, SRD5A1, PRKAG2, CRTC3, IL2RG, ARHGAP9, HSPB8, ATG4B, C6orf136, SEL1L3, RNF41, CCR10, CDKN3, ANKRD2, FJX1, RAMP1, SDK1, ZNF672, GTSF1, S100A9, SFN, S100P, FRK, DMBT1, KIAA0513, HID1, GMDS, HEPACAM2, GLS, CDCA8, MRPL4, ARPIN, CD5L, CYP4F2, LURAP1L, CHST6, FPR1, UGT1A10, NRTN, PPP2R3C, C12orf75, FAM171A1, DEFA1, EMILIN1, ABHD2, DEFB1, GLRB, FBXO41, ITGA7, DAZAP2, ITGB1BP2, LGALS9, PLPP7, PGCKA1, CUL4A, KPNA6, MAPK1IP1L, CTSG, PRR15, FCER1G, FOXM1, S100B, SORT1, NDE1, ARPC3, WFDC1, SLC51B, KLHL13, ADA, RASSF3, PRIMA1, ACSL5, CTPS1, GAL3ST1, BID, CABYR, CXCL6, KLHL21, MAP2K6, BOLA2, GID4, GPHRB, FBXO17, UGCG, AQP3, PAQR5, DBNDD2, NXPE3, PLA2G2A, TMEM130, PRSS3, VAV1, GP2, LSP1, NFIX, UGT1A6, MYOM2, KHK, UGT1A3, LAT2, LGI1, CLN8, GSTM4, PTPN7, KIF20A, NMT2, ERLN, UPK1B, ABHD18, PI3, LGALS4, PRSS2, UGT1A5, RACGAP1, PENK, KLK10, SLC15A2, NTNG2, CD3E, DUSP26, MRAP2, CDC20, MAP1LC3A, NFATC3, IRAG1, IL17RB, CSF1R, TRHDE, BCAS1, ZC3H12A, RNF19B, SLC45A3, PHYHIP, CNN1, KRT23, FBXW5, HCAR3, CA8, UBE2C, CAPN3, CAPN8, AKAP19, PYGM, AHNAK2, FABP6, MUC13, GPT2, UBR2, RASL12, PDAP1, MED24, CFP, PADI2, TTC7B, UBE2S, PGAP6, MMP7, KIF18B, FABP3, CPA3, ANXA6, NCAPH, MUC5B, PLIN1, CLGN, UGT1A7, DAPK3, SP110, HSPB6, CHST9, TUBA4A, BST2, ADORA3, MISP, FRRS1L, GPBP1L1, C9orf152, GCNT2, PDK2, SOD2, ASPHD1, TYMS, FMO5, RGS11, VCPKMT, SEC14L5, RAB37, CDYL2, PPP1R14A, CD177, TPX2, AK2, TMC6, CSNK1D, PKDCC, MTUS1, AQP1, RAC2, ILRUN, CPEB2, TRMT2B, ZCCHC24, MAD2L2, STRIP2, CTSD, SCRG1, SNRPA1, TUSC3, LRG1, DNAJC12, POMZP3, GGT6, TMEM70, PTCHD1, PCDH20, THADA, NPTX1, CEL, PIGZ, RASSF2, LAMP1, RYR3, OLFM4, CEACAM6, CLEC4G, WNK1, P2RX1, RAB5C, PSMG4, E2F8, CYP27A1, SMG1, TECR, ATP1B2, SLC5A1, SIDT1, CCND3, B3GALNT2, FAM149A, MME, GGNBP2, PROK2, PITPNM2, LCN2, UBE2T, INSYN1, MTHFD2, ZNF160, SYNGR2, ASTN2, CFDP1, SYNJ2, EHMT1, CFTR, RIN2, CDS2, GNL3L, B3GNT7, FAM78A, MGLL, XPNPEP3, TST, KPNA4, ITLN1, PTPRF, P2RX5, NSD2, HSPA2, CCL11, POLDIP2, PRC1, CCR1, TCF21, LAPTM5, CCL15, ANKRD35, SYMPK, DHRS2, LPIN1, ADISSP, PPIF, ZNF652, INPP5A, LY6G5C, ROGDI, AKT1, PPP1R16A, CTSA, CDR2L, FUS, RAPGEFL1, DEFA1B, SMIM14, PREX1, CMTM5, GLDN, NUP153, P4HB, TPSB2, TRIP13, SACK1D, SLC51A, G6PD, SLC37A4, CYFIP2, G3BP1, CCBE1, SASH3, ACTA2, PACSIN2, C1QC, RNF24, RRM2, GNA15, AUNIP, ST6GALNAC1, FADS3, ACP5, TOGARAM2, RBM38, NINJ2, UBE2G1, AVL9, GPR146, GRTP1, POLR3E, PSAT1, DEFA3, TUBG1, SLC22A3, RPA4, FBXO32, SELENOW, MSRB1, TRAPPC10, CYP46A1, CH25H, PIGR, IGFBP2, DUSP4, TUBA1A, HSPB1, CALY, CXCL1, NEFH, MAVS, PDZK1IP1, PCP4L1, PAQR6, IKBKB, MAFK, NHERF1, INAVA, UGT1A8, SYNPO2, FITM1, IQCJ-SCHIP1, RHOH, ALOX5AP, HMOX1, RNF125, GLT1D1, FLNC, LDLRAD3, CLC, KLK11, CKS2, LRRC3B, LY86, ASRGL1, TK1, SMDT1, VSIR, ZXDC, ENPP6, YBX2, FAR2, TBC1D2B, LGALS8, VTI1A, TTC39C, CNTNAP1, IFFO1, TAF15, CPNE5, F2RL2, HAPLN4, CBFA2T3, ANXA13, RPUSD3, ATP11B, VSIG10L, SFRP1, CPLX1, RNFT1, ANKRD39, SDR16C5, PPM1K, KANK4, KRABD2, ITGB2, AKR1B10, FXYD3, IBTK, SMIM24, METTL16, SUSD4, SAPCD1, TMEM52

Column: Table_10.XLSX-1e_gen-genes_specifically_upregulated_in_embryonic_thyroid_ET
Caption: in adult and embryonic thyroids while the number of oppositely regulated genes was low (**Supplementary Table 10**)  Click here for additional data file
Genes (434): EPN3, PCDHB5, HLA-A, EHMT1, TUBE1, ACYP2, TEP1, SNX12, SHMT1, PLEKHG1, ARPC5L, AHCYL1, SQOR, PAIP2B, ATP11A, ULBP2, NXPE3, C12orf75, PPTC7, MAVS, PPP6C, VCPKMT, GGNBP2, DAZAP2, CLDN16, ILRUN, ANXA11, CFAP20DC, SDHA, ADCK2, TUSC3, VPS53, GPR155, ALG2, CIB1, RAD51AP1, CD27, YIPF4, SCGN, N4BP2L1, SDK1, MCAM, AFG3L2, CGN, GID4, TSPAN3, POFUT3, GGA1, TGOLN2, HLA-B, EIF4G1, MREG, SOD2, FAM117B, SAP30L, PARP12, DENND2C, AGPAT3, PLK4, SEL1L3, KLF3, RAP1GAP2, P2RX4, HSDL2, CDK2AP2, LAMA5, CASP7, DEPDC1, ATXN3, NUDCD2, WNK1, LMNB1, ZNF747, ATP11B, CLP1, GPX1, BRCA2, RALA, ZNF814, SLC41A1, PPM1K, CXCL12, FAM174A, RAB7A, SLC44A3, PFKP, PPP3CB, APLNR, SELENOS, SLC10A4, H2AC17, CEACAM6, EI24, BAX, MTUS1, SMCR8, BRINP3, GAREM1, MACIR, PCDHB14, TMBIM6, CLMN, SHFL, ZNF551, USP31, RIN2, CNPY3, THADA, GLS, BLOC1S4, LPAR4, SFXN3, RNFT1, SLFN13, RBBP4, DIAPH2, GNAL, FH, IDH3A, CASTOR1, REPS2, CASP4, KPNA6, DUSP23, MPRIP, SLC35E1, ARPC1B, SLC23A2, SEPHS2, GNB5, SMIM14, TP53INP1, DHTKD1, RCOR1, PPP1R3D, UNK, PSMG4, HLA-DPA1, PCDH7, TAF8, KCTD20, MANSC1, SLC25A43, UBE3C, ZNF704, NCOA3, PSMB8, CIAO1, BTNL9, CDKN2C, PHACTR4, PTPRF, CA10, KLHL42, BLNK, LYPLA1, G3BP1, NIPAL3, SUCLG2, BAD, H2AC13, CD40, SMIM3, RNF24, NUDT7, CCDC125, ZNF160, OXGR1, ORAI3, STIL, WIPF1, FKRP, ZBTB47, PERP, FBXL15, CDC6, MKNK2, DCAF7, CENPL, C1orf115, CENPN, RFC2, PIWIL1, ATXN1, ITGA6, DSTYK, CACUL1, TMEM223, ZNF440, IDH2, IFI30, BTN3A2, FGF10, RAC1, SPATS2, PCDH20, WDR37, BPHL, CRACDL, MEGF8, ARHGEF19, PCDHB15, SOX7, MAP4, SULT1C4, SFRP1, QTRT2, POGK, ADAMTSL3, GPR160, RFWD3, TSPAN15, DNPH1, THRB, ZNF777, ADAT1, RET, PTBP3, DHRS4, GGTA1, B3GNT7, FAM149A, PLIN3, UGCG, WDR76, ASPM, F2RL2, RASIP1, MYDGF, METTL16, OLFM3, APELA, ALG1, ARHGAP32, DCAF16, LSR, ZNF367, USP28, SAXO2, ICMT, PRKCD, RASSF4, RPUSD3, SFTPB, IL1R1, H2AC11, KCNK1, COL15A1, PECAM1, SERPINE2, ARSB, RNF166, AVL9, HLA-C, IL18R1, CACNA2D2, ZNF587B, SLC35F2, FBXO45, TMEM70, IL10RB, PCDHB2, CNTNAP3, NPEPPS, MRPS12, HDAC4, GRP, LAMP1, SUN1, NAAA, CYP27C1, DUSP22, SYNJ2, TUBGCP3, TXNL4A, TMOD3, UGGT1, AMACR, EPDR1, OGFRL1, COA1, SLMAP, UBE2V2, SRD5A1, MAD2L1, ACER3, LYN, ABHD2, MMRN2, DERL1, CUL4A, TAF15, TCF24, LPIN1, YPEL2, KPNA4, MSL1, RHOF, ARPIN, LOC102724250, MICALL1, NPM3, AKAP19, RALGAPA2, EPS8L2, BLTP2, EPPK1, RABEP2, SSH1, BEST4, TOB2, SAC3D1, STXBP5, ZKSCAN1, MIDEAS, TGFBR3, FA2H, UNC5D, CCM2L, LRRC8E, CYP4X1, CCDC85B, OTULINL, PXDN, IKBKB, NSD2, TSPAN2, RAB40B, MGAT2, SIRAL2, ARHGAP27, RNF149, SLC15A2, PARPBP, SAMHD1, TUSC1, LYSMD2, EFCAB14, FBP1, MTMR12, LUZP1, SLC6A6, KANK4, PPCDC, CCHCR1, ADAM12, H2AC16, NFIX, HAUS5, PWWP2B, PACSIN2, C2CD2, CHIC2, FREM3, RAPGEF5, E2F8, RTKN2, SIDT2, SIGLEC11, RNF125, C15orf61, NMU, TAP1, MAP3K21, MAP2K3, LRRFIP1, SLC35A2, MGAT4B, TPM4, PRSS35, ENSA, NMT2, EMP2, PBX2, TADA2B, HNRNPUL2, STK16, ILF3, ABHD17B, PPP3CC, SOAT1, GCM2, UHMK1, IKZF4, TAP2, DDX52, ASB1, SYNGR2, KCNK5, GLRB, TM7SF3, TSPAN18, KNL1, PRKAG2, HAS2, ADAMTS18, SYMPK, NFATC2IP, EEF2K, NPFFR2, TNFRSF11A, NUDT19, MAGOH, NFATC3, RNF41, PRPH2, ABHD14A, SLC22A3, RDH10, CEP76, BTN3A3, TNPO3, JADE2, CLN8, KCTD12, DUSP28, MAPK1IP1L, ZBED1, ARL15, DGCR2, LSM14B, CHRNA9, RBM4, GOSR2, POLR3E, RAD1, FAM221A, STX3, KCNK17, H2AC12, HDIP1, PDHA1, DHRS4L2, BMP2K

Column: Table_10.XLSX-1f_gen-genes_specifically_downregulated_in_embryonic_thyroid_ET
Caption: in adult and embryonic thyroids while the number of oppositely regulated genes was low (**Supplementary Table 10**)  Click here for additional data file
Genes (323): ADGRB3, RICTOR, TUG1, GSTA4, MRPL52, PGAP1, GADD45B, ZNF638, MT1H, NBEAL1, USP34, SPTA1, SERPINA4, BNC1, ZNF644, ENO2, SERPIND1, PAK3, ATXN7, CYP3A7, APOA1, NEXMIF, TRIM2, CRIM1, NUCKS1, ADH1A, SCML1, LIN7A, SF3B1, FLRT2, LOC389831, AMBP, CRYBA1, ZNF292, GFI1B, SLC17A6, NRG1, SCD5, RRAD, CRYBA4, ABCB4, ZDHHC17, NIPSNAP1, CADM1, WNT11, NCS1, SCUBE3, AKT3, NEB, ATP6V0E1, OTP, AFP, RBMS3, HECTD4, GRIK2, CPN1, CCNI, ITGBL1, ABI2, IRX2, TRA2A, SOST, PGGT1B, AHSP, EPYC, ART4, SCN3A, ATAD2B, PDZRN4, GRIN2D, NME7, EGFR, MT1E, ITIH1, RPL23A, TGFBR1, SALL4, CNTN3, RAD23B, JUN, SLC17A2, MYH3, DDR2, VMP1, KERA, CEP350, CLINT1, TWIST1, AKR1D1, NR2E1, MED12L, H3-3A, VGLL2, HGF, LOX, DCT, INHBB, TENT5A, RPS10, SOAT2, ZNF277, SRSF11, USP33, XPO1, MGA, MSMO1, QSER1, PANX3, SEMA3A, FAP, DGAT2, VRTN, SCAPER, PRRX1, SERPINA7, THSD7A, PSMB4, HMCN1, LHX2, UGT2B4, SELENOP, C11orf58, SLIT2, TCF4, SCRN1, NFIA, MID1, NHS, RC3H2, ATG2B, EBF3, TSHZ3, ABCB1, CEPT1, RAB2A, TMEM119, ITPRIP, H2BC21, TEAD2, PCNX4, CNN3, NFE2, CPB2, MPPED2, ZBTB20, EML4, RAB3GAP2, TMTC2, AKAP9, RIT1, PRKRA, CYP19A1, FZD3, DICER1, MT1F, SHOX2, C5orf15, HNRNPH1, NOP53, TAF9B, ANP32E, SOBP, CRIPT, RPS27L, PRICKLE1, U2SURP, RGS2, AKAP12, ALCAM, IGFBPL1, AIMP2, PCSK1, TNMD, HNRNPD, MAB21L1, DLX5, NCAM1, C5, MT1HL1, DAAM1, CBX5, NPAS3, EN2, NSD3, ZIC3, PBXIP1, SOS1, TRPS1, CRABP1, SHISA3, IAH1, IGSF10, HAL, EBF2, PRDM13, IMMP2L, OPHN1, CARMIL1, BBOF1, KCNT2, APOM, OLIG3, PDS5B, LMO2, AFDN, RTN1, LIN28B, SERTAD4, NUAK1, SHOX, CRYGC, EPHA5, ARID2, ZNF548, FZD10, RBMX, LIX1, TBX18, COL24A1, N4BP2L2, SERPINC1, LIPC, IGF1R, APOH, GDAP2, PSIP1, NEUROG2, GXYLT2, ZEB1, MSX2, HOXC6, MATN4, NUP160, CDK14, ROCK1, NF1, EIF3F, LPA, CKB, KNG1, UBXN6, HP1BP3, KIDINS220, GALNT10, COL9A3, ATP7A, COPG2, RFESD, RECK, GOLGA4, EGR1, ZNF493, NLGN1, SERPINA10, NKTR, MGARP, SESTD1, DYNC2I1, HKDC1, BLVRB, HBM, ANKRD10, MKX, RAB3C, MAP2, AHSG, ZFHX3, WBP11, IGH, ZNF462, RUNX1T1, NMNAT2, EYA1, PMEL, B3GAT1, FBN2, TENT2, HEY1, CDC42BPA, GREB1L, RPL27A, CAV2, CPS1, MT1G, POU4F2, SNRPE, VAPA, GABBR2, CNN2, TAC1, CUX2, EFNB2, FOXF2, CHD7, YME1L1, BACH1, CALR, SLC2A2, TPBG, PEX2, LRRC49, TBX15, MT1X, CCND2, APOB, SRSF3, KLHL28, RPS11, RPL14, FOXP2, MT2A, IK, CTNND2, KMT2A, PPP1R9A, ERBB4, ZNF618, EBF1, ADGRV1, NT5DC4, CRLF1, ENOX2, GSTA1

Column: Table_9.XLSX-1_AT_ET-comparison_1; Table_15.XLSX-Table_A_GO_compar_1_AT_ET-newATET_up1338
Caption: each of these comparisons including protein-coding, non-coding RNA genes and pseudogenes is presented in **Supplementary Table 9**  Click here for additional data file
Genes (1154): C3orf52, ATP6V0E2, RELL1, ZBTB16, PSMA5, ARL17B, TSPO, ART4, ZDHHC23, PGF, JUND, OSTM1, CXCL9, PLCG2, ITPRIP, STEAP2, BTN3A3, SERPINB6, SLC44A1, SLC5A3, SDC2, XAF1, REEP5, INMT, HSD17B6, CCN2, CRTAP, ABCG1, BORCS8, SERPINE1, ITGA1, TAPBPL, COBL, CCNL1, TOMM7, SLMAP, PBXIP1, RNASE4, WIPI1, RILPL2, DHRS12, SLC66A3, GADD45A, LONRF2, MARCHF2, FOSL2, NCOR2, KLHDC1, SFRP4, NR3C2, IL18, SLCO2A1, WDR41, FARP1, HYCC2, TXNIP, IGK, B3GNT9, TRMT9B, COQ10B, NCEH1, PLAAT4, C1orf162, CLEC3B, LMBRD2, PAPLN, IFI44L, COX20, DOCK11, CSRNP1, LONP2, PKHD1L1, SLC12A8, HBEGF, CDNF, HGD, IGFN1, KIF16B, SLC16A6, PRKX, TCTA, MFSD1, PYROXD1, TMOD1, PNPO, S100A4, SNX2, PIGB, TPO, DORIP1, TIPARP, SYNJ2BP-COX16, EFHC2, TPP1, ABCA9, ABCA6, CPQ, FCGR2C, DAPL1, TAGAP, CD47, ST3GAL5, ASPA, SYTL4, CA13, SNRPN, MT1HL1, CD52, ANXA3, TNFSF13B, TVP23B, NLRC5, KCNK2, PLSCR4, SASH1, COBLL1, SPTLC3, LTC4S, HTR2B, PDE1A, HTATIP2, MYOC, GSN, GPR65, CYP27B1, HLA-F, ADIRF, SGMS2, HLA-DPB1, BCL6, WBP2, GPM6A, GNAS, ITGBL1, UACA, LRP8, FHL5, DDIT3, CREBL2, TMTC1, CCDC9B, RGS1, SLC25A45, C4orf46, GADD45B, SAMD9, ANKRD28, PPP2R5C, CCL19, RMDN1, TEP1, TFRC, TMEM47, RERGL, BCAR3, ARHGAP6, HHATL, SLC67A1, RSAD2, STEAP4, ANXA1, HACL1, COX16, SETX, F8, TCERG1L, MYLIP, TMBIM1, GPR107, TAP1, KAT2B, S100A13, IFIT1, CEP95, BBOF1, C9orf72, PEX7, PLA1A, ABCB4, TMEM178B, KLRB1, BHMT2, CARD6, LGALS3, SLC35A3, C4B_2, ATF3, KLRC4-KLRK1, ABCA8, BHLHE41, ADRB2, MAPDA, SYNDIG1, SGPP2, PARM1, ATOH8, SOD3, EGR3, RASL11A, SLC26A4, SLC4A5, DDX24, HLA-DMA, ZMYND12, CCPG1, NAV2, KMT2A, GZMB, MAOB, BMP2, SETD7, C1S, VIT, ABHD15, TMEM204, HLA-G, GSTM3, CDKL2, INHBB, CCL3, S100A10, MSR1, C16orf54, FCGR3B, RHEB, PCGF5, ATF7IP2, PRR13, MXRA7, BDKRB2, IFI27, C3, RGS5, TSPAN8, CSGALNACT1, TEX2, RGCC, TRAM1, SNTA1, CHI3L2, SIAE, GPR155, PCIF1, HLA-DRB3, ANO5, CCL3L3, SULT1C2, EVI2B, CYP2U1, PCP4, RPS6KA6, HIPK3, PRNP, SPATA13, ERBB4, ZMAT1, PLPP1, SERGEF, DNAJB9, LYPLAL1, ZDHHC2, SYTL3, SNED1, LEPR, CCSER2, B2M, FAM199X, KCNJ16, SERPINB1, OMD, CLEC10A, IGFBPL1, SLC25A16, PER3, MAP3K5, CDH16, TAP2, ZC3H14, TRADD, PLA2R1, VMP1, UHMK1, XCL2, TMEM59, HLA-C, ACSL4, LPAR5, NFATC2, ABLIM1, TRIM7, CIB1, ISCU, ACADL, ARHGEF28, TSHR, SDCCAG8, NMB, ENPP4, TENT5A, CD2, LMOD1, CXCL11, GJB6, CISD3, ZNF226, FOXO1, TMEM165, LMO3, ITSN2, PHLDA2, CMKLR1, AP1S3, MS4A1, BBOX1, AOC3, SYPL1, MITF, EPC1, JAML, MAP3K2, CTSB, MT1G, RNASEL, LONRF3, MYL12A, XG, DRAM1, CEBPB, HK1, ZBED2, THBD, CST6, TFF3, MSRB3, KLF6, ZNF208, CFAP70, MAFB, CDKN1A, PTGR2, SLC45A4, GBP1, ERFE, OSGIN2, AVIL, GSAP, HLA-DQB1, RORA, CYTIP, TRIB1, RAG2, CLIP1, NCK1, GRAMD2B, SELENOP, TP53INP2, PLA2G7, DIO1, CYP4B1, KLRF1, TMEM267, IFT57, KLF4, RBKS, HLA-DRB5, KLF15, BMP8A, KLRC1, MAN1C1, ACAT1, CCL18, DENND2D, HSPB2, TNFSF8, LRP2, MUC15, ANXA9, HLA-DRB4, STAT1, NPC2, SDCBP2, ZBTB4, MAL, NR4A3, RNF13, NR1D2, RAB29, KCNJ13, PPARG, CALCOCO2, SKP1, CLIC5, SLC35B3, PLN, VTI1B, C4A, CEBPD, FBXO7, SGCD, FBXO30, LIPI, TRIP12, PRAG1, TMEM132B, SPIDR, GIMAP1, DNAI4, SGIP1, CD96, TMEM245, ZMAT3, UBE3B, CFH, SLC31A2, RNF180, DEPTOR, MPZL2, TSGA10, SLC11A2, AKAP9, CD74, SLC47A1, VSIR, SEPTIN8, IFITM2, CPEB2, ALDH1A1, RRAGD, CLIC6, TMPRSS3, HLA-DQA2, ANKH, FGG, SLC26A7, SBSPON, CHD2, ECRG4, NLK, PRELP, ARHGDIB, DMRT3, NALF2, BCAS4, RPL15, KLF9, EIF4EBP3, SAT1, OAS1, DNAI7, SDSL, IQCH, LY96, RNF128, SLC30A2, CYLD, ITPR1, ZC2HC1C, FASTKD2, LEPROT, TPST2, CCDC102B, SQSTM1, SDC4, EMP1, CXCL10, HLA-DPA1, EPDR1, HIVEP3, UAP1L1, BTNL9, WARS1, SLFN11, LPXN, PTPRB, PER2, RARRES1, PRDX5, SEC23B, JCHAIN, KLF2, FCGR2A, TMEM45B, MT1X, IP6K3, NDRG1, F3, CDC42SE2, KBTBD3, CD3D, EIF1, CLIP4, NUAK2, NPY1R, MGAT4C, CST3, ZNF844, ANKRD20A1, JUNB, GLS, USP53, FAM81B, PTGS2, GAS6, OSMR, RNASET2, TMED10, ARF3, IL10RA, ABHD12, TNFRSF14, NR4A2, CHPT1, MIOX, HLA-DRA, TMEM139, ADI1, RBP7, SH3RF1, IFTAP, GADD45G, ELOVL7, ARRDC4, HLA-DQA1, ATP6V1E1, LY75, GUCY1A1, IRF9, APOLD1, HOPX, GBP2, LY75-CD302, BTN3A2, ZNF680, STX12, MT1E, NFKBIA, BTD, UMAD1, MX2, ZFAND6, OCA2, DAPK2, CX3CL1, CXCL14, GSTT1, EZR, PSMB9, GPX3, CASP1, H1-2, TCEAL2, CTBS, AKT3, GBP3, IFI44, MS4A6A, EXOSC7, ARHGEF12, GRAMD1C, EFCAB13, SCD5, ANAPC16, ANKHD1, APOL1, HSPBAP1, CDC27, RIOX2, PUS10, ST6GAL1, SORD, ABCA5, CCR2, TLR3, APLN, PXK, TOR1AIP1, GNA14, CGNL1, RAPGEF3, HSD17B14, P2RY14, SLC16A4, STK32A, PDP1, KICS2, ID3, TNFSF13, GABRB3, MT1H, CLEC2B, CP, SCARA5, CCDC85A, ASAH1, RPS27L, MFAP5, CDC37L1, ITGB3, C8orf88, LIN7A, BIRC3, ACE, FBXO33, BMP7, HSPA4L, CTSD, RAMP3, LACC1, FBXO9, MBNL1, RNASE6, COX17, GABARAPL1, WDR1, AFAP1L2, AGTR1, CRYBG3, DUSP1, CYBRD1, CLU, EML5, SORL1, FCGR2B, SRGN, CLYBL, CHCHD10, PLEKHA3, HERC5, PODN, IGH, DNAJC22, UPF3A, CFAP96, C4B, ZNF540, CD302, CA4, FKBP5, KLRK1, TM4SF1, EPHA5, ACTR3C, CACNA1I, DMAC2L, GSTK1, FNBP1, SLC25A29, MXI1, ANKHD1-EIF4EBP3, PAX8, CLIC2, SCN4B, ABCB1, TGFA, FOXQ1, ATP6V1D, SYT14, ACSS3, CD69, MX1, ITGB6, BCAP29, ABHD6, SCNN1A, DPP7, AGA, BCL2A1, OGDHL, LRRC69, ELL2, INPP5J, CMTM4, SORBS2, PLA2G4C, NT5DC1, CYP4V2, ITGAM, CSRP1, DHRS7, PTK2, CDR2, ZNF595, YIPF1, PTGDR, SF1, TPPP, CLDN8, PDGFD, TC2N, TOB1, FCGBP, IL15, CCDC50, SLC4A11, ID1, ZNFX1, TGOLN2, RBMS3, RASGRF2, ITIH5, CD53, ARRDC2, CPVL, FRY, KLRG2, GBE1, NQO1, ZHX3, ADH1B, HLA-DMB, CHRDL1, TACC1, C8orf44-SGK3, RGS8, CRYGN, CFHR1, IDO1, FOSB, LTBP2, MLPH, SEC62, ECM2, IYD, CD274, CFD, ASPH, UQCC5, MVP, PDLIM5, ZCCHC7, GLIS3, ANKRD29, COL4A3, SLC17A5, FTH1, SELENOM, ID4, LRRC2, ARAP2, KCNQ1, SAMD9L, HSPA1A, LIFR, ARFGEF2, CIMAP1B, DAZAP2, TG, CFLAR, NEDD4L, HLA-DOA, PATJ, LMBRD1, PURA, ZNF493, MT2A, FGL2, CORO6, CAB39L, CREBRF, PLEKHO2, SPAG1, DDX43, DLG2, YPEL5, USP54, APOL6, TRIM69, ARL4D, ANXA4, ARHGAP15, WDR17, ADAM28, GIMAP5, TNFSF12-TNFSF13, SLC46A3, COL4A4, CRIM1, FAM186A, CYP24A1, LAYN, ACSL5, KIF13A, PNPLA7, MIA2, PEBP1, N4BP2L2, ISG20, COLEC11, SPAG9, SLC14A1, SCAMP1, PDE11A, RRAD, MPEG1, MBD2, DIRAS3, ATP8B4, LRRC70, TARP, ELOVL5, IGFBP7, EYA2, KCNIP4, CTSS, C11orf52, PER1, HLA-DRB1, HERPUD1, IFI6, HLA-E, TNFRSF11B, CFAP91, TSPAN31, NEBL, BHLHE40, HSPA12A, TMEM35B, NBEAL1, EVI2A, ZNF148, CCDC28A, CPEB3, LRP2BP, SOD2, KLHL24, GSPT1, SGK3, MT1M, LRRC15, DYNLT3, CYB5R4, CYB5D2, RASEF, GRAMD2A, PARP12, PEBP4, PPFIBP1, TXNDC15, ENPP1, SLC25A15, EPAS1, HCLS1, RRM2B, PDP2, BICDL1, SNX1, IDH3A, PDE4D, LPGAT1, FAM167A, PDE10A, TEF, SPART, SOWAHA, CYS1, AKR1C3, PDE7B, NR4A1, P2RY8, CRYAB, AOX1, ERRFI1, EGR2, RASD1, MALL, GPR171, OCLN, DGAT2, PCDHB4, BTG2, TRIM22, JADE2, LRP1B, ADGRF1, STOM, WSCD2, DGKI, ARG2, GOLGA4, SERTM1, IGFBP6, ITPRID2, PIK3CB, HKDC1, PDK4, LZTFL1, EPSTI1, IL23A, PTPRC, ZMYM6, FOS, MMRN1, HBP1, MAOA, ERLIN2, PIK3IP1, TMEM140, MIA3, ALDH1L2, TIMP3, RADX, CCL5, ACOT8, ATP13A4, ACKR1, CLN5, HLA-B, ATP6V0E1, MGP, ASXL1, DBP, ARSG, CALCA, STX11, DPH6, MAN2B2, HSD11B1, RIGI, ZMAT4, TMEM220, SYNE3, HLA-A, SAR1B, PTPN4, FPR3, DUSP14, SMIM5, IPCEF1, THEMIS2, TBC1D15, LRRFIP1, NAMPT, PLLP, COX14, TYROBP, CCL3L1, ZNF750, CBX7, NOL3, AAK1, PLAAT3, TMEM9B, CTSF, CD59, ANKRD37, PFKFB2, HEG1, CD14, PAK3, RPS27, SLCO2B1, LONRF1, CCL8, STC1, IPO11, ITGB2, PDS5A, TPK1, NNMT, TAGLN2, CDS1, SIAH1, CIART, KIAA1671, GTF2H2, TFCP2L1, IER2, RPP25, TMEM273, MR1, DEPP1, GPR183, RAI2, LYRM9, MARCHF1, ST6GALNAC2, MBNL2, CNDP2, RTP4, IVD, IKZF1, IL7R, GCC2, FYB1, SERINC3, NAGLU, NTN4, KRT7, EBAG9, PCBP2, IFI35, S100A6, MYO5A, GLUL, IFITM1, LIX1, MATN2, APOL3, CCDC80, CD8A, CPT1A, HEXB, DHRS3, NUPR1, LARP6, OAT, POR, NACC2, IMPA1, VWF, ATOSA, SQOR, S1PR1, FAM162A, IGIP, ST7, PCOLCE2, TRAPPC10, TDRD9, CCN1, SLAMF8, RNF144B, IER3, FMO2, NALCN, SERPINB9, SLC25A12, ZFP36, SHISA2, CD84, SP100, LAMP2, ZBTB20, HOMER2, MBP, IDNK, ARL17A, UBL3, ME1, CAPS2, EGR1, EVA1C, TMEM50B, NTRK2, CARD16, CLIC3, FCF1, MRPL32, DPT, ABTB3, INAFM2, INSIG1, TSPAN1, FLT1, ESYT2, SLAMF7, TPRG1L, DBNDD2, MMP28, C16orf89, PARP8, ITPR3, PDLIM3, WDR72, CCL28, PMPCB, GZMH, ZNF655, SNX22, ADGRG1, PRRT1, CLEC7A, SLC1A1, EFHD2, ERAP1, RXFP1, BANK1, SYNE1, CCR5, ABCC4, NF1, CD48, MRPS6, CCL4, SPMIP8, CBR3, TFEB, DNAJB4, TIMP4, APOD, PDE8B, HLF, MT1F, TM9SF3, ZFAND5, CTTN, RABGAP1L, MGLL, AKIP1, FBXL16, ACSL1, ESR1, NUP98, CAV2, PDE4A, LMO7, GRIN2C, BST2, JUN, GPAT3, GZMK, C3AR1, HSPB8, KIF9, GBP4, DNASE1L3, TMEM171, CFB, RMDN2, HSPA1B, KIAA0040, POPDC2, MYO1D, IFT25, FABP4, UTRN, SMAD9, XCL1, SUCNR1, TAPBP, SESN1, MTHFD1, RGS16, KIZ, LRRK2, LPCAT2, KLRC2, RHOB, RAP1GAP, RETSAT, FBXL14, ABHD11, KLRD1, PDCD4, OSBPL3, AHCYL2, GPNMB, EPB41L5, NT5E, ISG15, FCER1A, CYSTM1, WWP1, FAXDC2
